Gene lists read by software from the paper's tables and supplementary files (Rummagene). Names were converted to human gene symbols, whatever the organism studied; row order is not kept.

Genes (26): IRS2, ABL1, SNAI1, GSK3B, RB1, SFRP1, NF2, PLAAT1, MTSS1, STK11, ESR2, HLTF, TIMP2, WNT7A, WT1, FYN, RAB32, CDKN1A, RASGRF1, LMNA, PLAU, HRAS, CTNNB1, BNIP3, DIABLO, HRK
Column: v1.xml-Table_3-Affy_genes_265_in_Pub_Meth_441

Paper: PMC2904310
